Paper: PMC12862809
Gene lists read by software from the paper's tables and supplementary files (Rummagene). Names were converted to human gene symbols, whatever the organism studied; row order is not kept.

Column: jz5c03649_si_002.pdf-2-Avg_Moment1; jz5c03649_si_002.pdf-4-Avg_Moment; jz5c03649_si_002.pdf-5-Avg_Moment
Genes (9): C12orf57 C2 C3 C4A C5 C6 C7 C9 CLTC

Column: jz5c03649_si_002.pdf-3-Avg_Moment
Genes (8): C12orf57 C2 C3 C4A C5 C6 C7 C9
